Source: Rummagene, which extracts columns of genes from supplementary tables. Genes are given as human symbols even where the study used another organism, and not in the table's order.

Genes (23): ACTA2 CCNH FOXF1 HES5 CACNB3 B2M CDH5 CASP8 CXCL9 TRIP6 MAP2K6 AXL MALT1 GP1BA TNF RCHY1 NBN GNAI3 VIM TFDP1 JUN CD274 TSC2
Column: aging-15-204802-s012.xlsx-Sheet1-Unnamed_1
Caption: in the GSVA analysis and DEGs between different WM_Cluster enriched pathways following KEGG analysis (**Supplementary Tables 11**)

Genes (22): MALT1 FAP DLG1 MAP2K6 CD80 RAPGEF1 DTX3 NOG TWIST1 IFNG GATA6 COL6A2 CASP8 CTLA4 SOX17 MAP3K3 MAD2L1 ACTG2 RB1 HLA-A IGF1 CXCL10
Column: aging-15-204802-s012.xlsx-Sheet1-Unnamed_2
Caption: in the GSVA analysis and DEGs between different WM_Cluster enriched pathways following KEGG analysis (**Supplementary Tables 11**)

Genes (22): PCNA MAPKAPK5 LOXL2 CHUK SOX18 E2F5 CD86 HLA-B DIDO1 CLEC4E ADAM12 SOX9 ZEB1 PMAIP1 RAF1 NOTCH4 ADCY9 CD8A GZMB RPS6KA6 COL6A3 TNF
Column: aging-15-204802-s012.xlsx-Sheet1-Unnamed_3
Caption: in the GSVA analysis and DEGs between different WM_Cluster enriched pathways following KEGG analysis (**Supplementary Tables 11**)

Genes (21): HLA-C GZMA CD8A MAP2K6 TWIST1 ADAM19 GDF7 RAF1 ROR2 LAG3 MTOR TEK TAB3 MKNK2 ABL1 STAT1 CCNE2 GP1BB MAPK3 DTX3L ZEB2
Column: aging-15-204802-s012.xlsx-Sheet1-Unnamed_4
Caption: in the GSVA analysis and DEGs between different WM_Cluster enriched pathways following KEGG analysis (**Supplementary Tables 11**)

Genes (20): MAPK3 HAVCR2 EIF4B TLR9 MYC CHEK1 TAGLN COL5A2 GZMB CXCL1 TAP1 SNAI2 CNN1 ZEB1 PRF1 INHBB NOTCH3 IFNG STAG2 ADCY4
Column: aging-15-204802-s012.xlsx-Sheet1-Unnamed_5
Caption: in the GSVA analysis and DEGs between different WM_Cluster enriched pathways following KEGG analysis (**Supplementary Tables 11**)

Genes (21): RIPK2 COL4A1 MAP3K3 CDH1 IFNG NFATC4 GZMA TAP2 MAP2K2 CCNB1 ZEB2 RAF1 CCNE2 RB1 INHBC COL6A1 PRKCQ NOTCH2 EIF4E TWIST2 CCL3
Column: aging-15-204802-s012.xlsx-Sheet1-Unnamed_6
Caption: in the GSVA analysis and DEGs between different WM_Cluster enriched pathways following KEGG analysis (**Supplementary Tables 11**)

Genes (18): PTPN11 EIF4EBP1 RRM2 CXCL9 LAMA1 RRAS RAF1 COMP PRKCQ PDCD1LG2 WNT5A MYD88 PRF1 MAPK3 E2F5 EP300 CCN2 TNF
Column: aging-15-204802-s012.xlsx-Sheet1-Unnamed_7
Caption: in the GSVA analysis and DEGs between different WM_Cluster enriched pathways following KEGG analysis (**Supplementary Tables 11**)

Genes (17): CD80 APAF1 HDAC2 VWF CTPS1 BIRC3 RRAS PIK3CB INHBA HES1 MAPK3 TBX21 PTPN11 MAP2K1 CCL5 RICTOR CXCL10
Column: aging-15-204802-s012.xlsx-Sheet1-Unnamed_8
Caption: in the GSVA analysis and DEGs between different WM_Cluster enriched pathways following KEGG analysis (**Supplementary Tables 11**)

Genes (16): INS RPS6KA2 CCL2 STAT1 CHEK1 HSPG2 RAPGEF3 PIK3CB TFDP1 MAP2K4 MAP2K7 CHEK2 RFLNB CD86 NOTCH1 THBS4
Column: aging-15-204802-s012.xlsx-Sheet1-Unnamed_9
Caption: in the GSVA analysis and DEGs between different WM_Cluster enriched pathways following KEGG analysis (**Supplementary Tables 11**)

Genes (16): CACNA1H TNN BID NRAS CCL4 CCNB1 STAT1 XIAP RHOA CTLA4 FSTL3 PGF PIK3CB NUMB TNFRSF9 CDK7
Column: aging-15-204802-s012.xlsx-Sheet1-Unnamed_10
Caption: in the GSVA analysis and DEGs between different WM_Cluster enriched pathways following KEGG analysis (**Supplementary Tables 11**)

Genes (15): CREBBP CCNA2 PIK3CB RRAS PSEN2 FN1 ULK1 CSNK2A1 SMC3 HSPB1 LBP CCNB2 CCL5 NRAS FGF4
Column: aging-15-204802-s012.xlsx-Sheet1-Unnamed_11
Caption: in the GSVA analysis and DEGs between different WM_Cluster enriched pathways following KEGG analysis (**Supplementary Tables 11**)

Genes (14): PSEN1 ITGA9 MYC ROCK1 CDK2 IGFBP3 NRAS PPID CBLB NOD1 RHEB CHUK RIPK1 MAPK7
Column: aging-15-204802-s012.xlsx-Sheet1-Unnamed_12
Caption: in the GSVA analysis and DEGs between different WM_Cluster enriched pathways following KEGG analysis (**Supplementary Tables 11**)

Genes (15): ID1 GP9 CD274 CARD6 PXDC1 NRAS PTCRA NLK NFATC4 MET CCNE2 BRAF TLR6 CHUK RPRM
Column: aging-15-204802-s012.xlsx-Sheet1-Unnamed_13
Caption: in the GSVA analysis and DEGs between different WM_Cluster enriched pathways following KEGG analysis (**Supplementary Tables 11**)

Genes (13): JUND PDGFRB HIF1A CBLB ID2 CCL13 RRAS CHEK1 SNW1 SEMA7A MAPK14 COMP IKBKB
Column: aging-15-204802-s012.xlsx-Sheet1-Unnamed_14
Caption: in the GSVA analysis and DEGs between different WM_Cluster enriched pathways following KEGG analysis (**Supplementary Tables 11**)

Genes (14): CHEK2 PPP3CB SH3PXD2A PDPK1 RPS6KB1 APH1A CCL11 LY96 IBSP FGF4 CCNB1 EML4 CHUK PDGFC
Column: aging-15-204802-s012.xlsx-Sheet1-Unnamed_15
Caption: in the GSVA analysis and DEGs between different WM_Cluster enriched pathways following KEGG analysis (**Supplementary Tables 11**)

Genes (13): MRAS PPP3CB TAGLN RAD1 MAP3K8 RAD21 RPS6KB2 KAT2A CCL8 CD36 MAPK14 RPTOR NRAS
Column: aging-15-204802-s012.xlsx-Sheet1-Unnamed_16
Caption: in the GSVA analysis and DEGs between different WM_Cluster enriched pathways following KEGG analysis (**Supplementary Tables 11**)

Genes (12): ADAM17 CARD8 CHAD PAK3 LIN9 PARD6B TGFBI MAP3K7 CCNA2 CUL1 AKT1 DUSP2
Column: aging-15-204802-s012.xlsx-Sheet1-Unnamed_17
Caption: in the GSVA analysis and DEGs between different WM_Cluster enriched pathways following KEGG analysis (**Supplementary Tables 11**)

Genes (11): MAP3K14 AKT2 AKT1 TNS1 BUB3 PIK3CB GP5 MET CCL7 GNAO1 RFNG
Column: aging-15-204802-s012.xlsx-Sheet1-Unnamed_18
Caption: in the GSVA analysis and DEGs between different WM_Cluster enriched pathways following KEGG analysis (**Supplementary Tables 11**)

Genes (12): MEFV RBPJ VTN DRD2 TPM1 AKT2 YWHAQ RPS6KA2 PDGFRB PPP3CB NRAS ID4
Column: aging-15-204802-s012.xlsx-Sheet1-Unnamed_19
Caption: in the GSVA analysis and DEGs between different WM_Cluster enriched pathways following KEGG analysis (**Supplementary Tables 11**)

Genes (10): DTX1 PDGFC RPS6KA3 THBS4 CXCL8 BUB1 CD14 FGF6 SMAD3 TSC1
Column: aging-15-204802-s012.xlsx-Sheet1-Unnamed_20
Caption: in the GSVA analysis and DEGs between different WM_Cluster enriched pathways following KEGG analysis (**Supplementary Tables 11**)

Genes (10): CTSK ITGA4 CHEK2 MAPK14 CREBBP MAPK9 RPS6KB1 GNAI2 MAPK3 CHUK
Column: aging-15-204802-s012.xlsx-Sheet1-Unnamed_21
Caption: in the GSVA analysis and DEGs between different WM_Cluster enriched pathways following KEGG analysis (**Supplementary Tables 11**)

Genes (10): DTX2 MAPK10 RBL2 ITGA3 TGFBR1 MLST8 CDC7 MAPK14 GRIN2B AKT3
Column: aging-15-204802-s012.xlsx-Sheet1-Unnamed_22
Caption: in the GSVA analysis and DEGs between different WM_Cluster enriched pathways following KEGG analysis (**Supplementary Tables 11**)

Genes (10): TGFBR2 SMAD4 SPP1 PPP5C AKT3 MAML1 MAPK11 ACTB YWHAB ITGA2B
Column: aging-15-204802-s012.xlsx-Sheet1-Unnamed_23
Caption: in the GSVA analysis and DEGs between different WM_Cluster enriched pathways following KEGG analysis (**Supplementary Tables 11**)

Genes (10): LIN54 RBL1 IKBKE ERBIN CTBP2 IGF1R CDC23 STK3 RPS6KB2 ITGA7
Column: aging-15-204802-s012.xlsx-Sheet1-Unnamed_24
Caption: in the GSVA analysis and DEGs between different WM_Cluster enriched pathways following KEGG analysis (**Supplementary Tables 11**)

Genes (10): TNFRSF1A EVL YWHAE TSC1 NFKB1 MAPK13 CCNB2 NCOR2 NODAL ITGA5
Column: aging-15-204802-s012.xlsx-Sheet1-Unnamed_25
Caption: in the GSVA analysis and DEGs between different WM_Cluster enriched pathways following KEGG analysis (**Supplementary Tables 11**)

Genes (10): SMAD1 CASP5 FGF6 ULK2 COL5A1 MYBL2 CTBP1 NFKBIA RASGRP2 BUB1B
Column: aging-15-204802-s012.xlsx-Sheet1-Unnamed_26
Caption: in the GSVA analysis and DEGs between different WM_Cluster enriched pathways following KEGG analysis (**Supplementary Tables 11**)

Genes (10): CAB39 MYC SKP2 CDK2 PIK3R5 COL4A6 EFNA5 DVL3 IKBKB TGFBR1
Column: aging-15-204802-s012.xlsx-Sheet1-Unnamed_27
Caption: in the GSVA analysis and DEGs between different WM_Cluster enriched pathways following KEGG analysis (**Supplementary Tables 11**)

Genes (10): NOD2 JAG2 MAPK3 TGFBR2 PPP3CB MRAS SMAD2 ITGA11 TLR5 TTK
Column: aging-15-204802-s012.xlsx-Sheet1-Unnamed_28
Caption: in the GSVA analysis and DEGs between different WM_Cluster enriched pathways following KEGG analysis (**Supplementary Tables 11**)

Genes (9): CDC25C MAPK1 SV2C MRAS CAB39L DVL2 IGF1R TIRAP MAP3K7
Column: aging-15-204802-s012.xlsx-Sheet1-Unnamed_29
Caption: in the GSVA analysis and DEGs between different WM_Cluster enriched pathways following KEGG analysis (**Supplementary Tables 11**)

Genes (8): RPS6 CASP1 COL2A1 MAPK14 CCNB2 NUMBL GNA12 SMURF2
Column: aging-15-204802-s012.xlsx-Sheet1-Unnamed_30
Caption: in the GSVA analysis and DEGs between different WM_Cluster enriched pathways following KEGG analysis (**Supplementary Tables 11**)

Genes (8): SMURF1 MAPK1 MAML2 HSPB1 PTTG1 MAPK12 COL3A1 CARD18
Column: aging-15-204802-s012.xlsx-Sheet1-Unnamed_31
Caption: in the GSVA analysis and DEGs between different WM_Cluster enriched pathways following KEGG analysis (**Supplementary Tables 11**)

Genes (8): TNFAIP3 CDK2 EP300 COL4A1 RELA STMN1 RPS6KA1 KAT2B
Column: aging-15-204802-s012.xlsx-Sheet1-Unnamed_32
Caption: in the GSVA analysis and DEGs between different WM_Cluster enriched pathways following KEGG analysis (**Supplementary Tables 11**)

Genes (8): PIK3R5 AGRN BMP8A MCM6 RASGRP2 SUGT1 DLL4 TRAF6
Column: aging-15-204802-s012.xlsx-Sheet1-Unnamed_33
Caption: in the GSVA analysis and DEGs between different WM_Cluster enriched pathways following KEGG analysis (**Supplementary Tables 11**)

Genes (7): GDF5 EFNA5 PSENEN COL4A2 MAPK3 ULK3 TRAF3
Column: aging-15-204802-s012.xlsx-Sheet1-Unnamed_34
Caption: in the GSVA analysis and DEGs between different WM_Cluster enriched pathways following KEGG analysis (**Supplementary Tables 11**)

Genes (7): COL4A4 PSTPIP1 EIF4E1B SKP1 DLL3 PPP3CB TOLLIP
Column: aging-15-204802-s012.xlsx-Sheet1-Unnamed_35
Caption: in the GSVA analysis and DEGs between different WM_Cluster enriched pathways following KEGG analysis (**Supplementary Tables 11**)

Genes (7): STK11 NFKB1 CXCL11 DVL1 ITGB3 NTF3 CHRD
Column: aging-15-204802-s012.xlsx-Sheet1-Unnamed_36
Caption: in the GSVA analysis and DEGs between different WM_Cluster enriched pathways following KEGG analysis (**Supplementary Tables 11**)

Genes (7): NFKBIB TGFB2 EIF4E2 ITGB4 TAB2 MRAS CIRSR
Column: aging-15-204802-s012.xlsx-Sheet1-Unnamed_37
Caption: in the GSVA analysis and DEGs between different WM_Cluster enriched pathways following KEGG analysis (**Supplementary Tables 11**)

Genes (6): VEGFA TGFB1 NFKBIA RELN DLL1 TLR7
Column: aging-15-204802-s012.xlsx-Sheet1-Unnamed_38
Caption: in the GSVA analysis and DEGs between different WM_Cluster enriched pathways following KEGG analysis (**Supplementary Tables 11**)

Genes (6): PRKAA2 ITGB5 LFNG MAPK1 TLR8 IFNG
Column: aging-15-204802-s012.xlsx-Sheet1-Unnamed_39
Caption: in the GSVA analysis and DEGs between different WM_Cluster enriched pathways following KEGG analysis (**Supplementary Tables 11**)

Genes (6): CXCL10 VEGFC ITGB6 IKBKG CDKN2B JAG1
Column: aging-15-204802-s012.xlsx-Sheet1-Unnamed_40
Caption: in the GSVA analysis and DEGs between different WM_Cluster enriched pathways following KEGG analysis (**Supplementary Tables 11**)

Genes (6): PPP2CB PRKAA1 MAML3 CASP8 CARD9 ITGB7
Column: aging-15-204802-s012.xlsx-Sheet1-Unnamed_41
Caption: in the GSVA analysis and DEGs between different WM_Cluster enriched pathways following KEGG analysis (**Supplementary Tables 11**)

Genes (6): MAPK8 PPP2CA LAMC2 VEGFB HDAC1 TICAM1
Column: aging-15-204802-s012.xlsx-Sheet1-Unnamed_42
Caption: in the GSVA analysis and DEGs between different WM_Cluster enriched pathways following KEGG analysis (**Supplementary Tables 11**)

Genes (6): ITGAV STRADA CHUK MAPK14 HDAC2 PPP2R1A
Column: aging-15-204802-s012.xlsx-Sheet1-Unnamed_43
Caption: in the GSVA analysis and DEGs between different WM_Cluster enriched pathways following KEGG analysis (**Supplementary Tables 11**)

Genes (6): NCSTN TNF ID3 ITGB1 MAPK12 PIK3R3
Column: aging-15-204802-s012.xlsx-Sheet1-Unnamed_44
Caption: in the GSVA analysis and DEGs between different WM_Cluster enriched pathways following KEGG analysis (**Supplementary Tables 11**)

Genes (6): DTX4 LAMB2 IFNA5 IL18 VEGFD SMAD5
Column: aging-15-204802-s012.xlsx-Sheet1-Unnamed_45
Caption: in the GSVA analysis and DEGs between different WM_Cluster enriched pathways following KEGG analysis (**Supplementary Tables 11**)

Genes (6): DDIT4 RELA IFNA4 MFNG SPP1 RBX1
Column: aging-15-204802-s012.xlsx-Sheet1-Unnamed_46
Caption: in the GSVA analysis and DEGs between different WM_Cluster enriched pathways following KEGG analysis (**Supplementary Tables 11**)

Genes (6): PIK3CA IFNA2 PYDC1 FST RBPJL LAMB3
Column: aging-15-204802-s012.xlsx-Sheet1-Unnamed_47
Caption: in the GSVA analysis and DEGs between different WM_Cluster enriched pathways following KEGG analysis (**Supplementary Tables 11**)

Genes (5): PITX2 FADD PIK3CB TRAF6 LAMC1
Column: aging-15-204802-s012.xlsx-Sheet1-Unnamed_48
Caption: in the GSVA analysis and DEGs between different WM_Cluster enriched pathways following KEGG analysis (**Supplementary Tables 11**)

Genes (5): COL1A1 PIK3CD HSP90AA1 IFNA1 PPP2R1B
Column: aging-15-204802-s012.xlsx-Sheet1-Unnamed_49
Caption: in the GSVA analysis and DEGs between different WM_Cluster enriched pathways following KEGG analysis (**Supplementary Tables 11**)

Genes (5): PYCARD LAMA4 TGFBR2 PIK3CG IRAK4
Column: aging-15-204802-s012.xlsx-Sheet1-Unnamed_50
Caption: in the GSVA analysis and DEGs between different WM_Cluster enriched pathways following KEGG analysis (**Supplementary Tables 11**)

Genes (5): TAB2 PIK3R1 CXCL8 LAMA5 AMHR2
Column: aging-15-204802-s012.xlsx-Sheet1-Unnamed_51
Caption: in the GSVA analysis and DEGs between different WM_Cluster enriched pathways following KEGG analysis (**Supplementary Tables 11**)

Genes (5): LAMB1 LTBP1 NLRC4 MAPK9 PIK3R2
Column: aging-15-204802-s012.xlsx-Sheet1-Unnamed_52
Caption: in the GSVA analysis and DEGs between different WM_Cluster enriched pathways following KEGG analysis (**Supplementary Tables 11**)

Genes (24): CBX6 ADAM28 ACP5 AIM2 CREB5 IL17A AKT3 ABCD1 ASB2 CCR2 ADRM1 CD70 CCL3L1 IL1R1 IL12A CYP27A1 ASGR2 ACADM BTN2A2 ABAT CD22 B3GAT1 GIPR ADAMTS3
Column: aging-15-204802-s008.xlsx-Sheet1-Unnamed_1
Caption: activated dendritic cells, macrophages, mast cells, natural killer T cells, and regulatory T cells (**Supplementary Table 7**)

Genes (23): DAB2 CDK5R1 CD101 AXL C1QC BIRC3 SMCO4 DDX55 CFP FIZ1 CPA3 CD14 CYBB TBX21 AHSA1 CD180 CSRP2 CD72 NOS2 CDA AQP9 IL17RA AHCYL1
Column: aging-15-204802-s008.xlsx-Sheet1-Unnamed_2
Caption: activated dendritic cells, macrophages, mast cells, natural killer T cells, and regulatory T cells (**Supplementary Table 7**)

Genes (23): CAPG CMA1 BST2 DAPK1 C5orf15 ALDH1A2 NIBAN3 BTN3A2 ADAM8 TGFB1 CD109 CLEC5A DYRK2 CD2 BRIP1 CHST15 C1GALT1C1 C2CD4A ASGR1 CD79B IL23A IRAG2 DDX17
Column: aging-15-204802-s008.xlsx-Sheet1-Unnamed_3
Caption: activated dendritic cells, macrophages, mast cells, natural killer T cells, and regulatory T cells (**Supplementary Table 7**)

Genes (24): S100A12 IL10 FCRL1 C1orf54 DLC1 IL15RA BLK FOXP3 BCL6 CD1D CCT6B HIGD1A CDH2 CCL20 CDHR1 RPL37A CTSG CD86 FOSB CNPY3 CCL3L3 C2CD4B AHCYL2 ALDH3A2
Column: aging-15-204802-s008.xlsx-Sheet1-Unnamed_4
Caption: activated dendritic cells, macrophages, mast cells, natural killer T cells, and regulatory T cells (**Supplementary Table 7**)

Genes (23): APOBEC3A CXCR4 RRP12 CCL4 CD200 IDH3A ITGA4 CRTAM CD207 CD19 FCRL3 CD37 NOTCH3 CA2 ARHGAP15 CNPY4 UPK3A ALCAM ALDH9A1 DNAJC12 ARG1 DCAF12 CARD8
Column: aging-15-204802-s008.xlsx-Sheet1-Unnamed_5
Caption: activated dendritic cells, macrophages, mast cells, natural killer T cells, and regulatory T cells (**Supplementary Table 7**)

Genes (22): CD83 CD302 CCL5 CCL18 B3GALNT1 ACTG1 GPR183 L1CAM CSF2RA MS4A1 IL3RA DUSP6 CPM CD3D CREB1 ALOX15 DYNLL1 FCRL5 FCGR2A DRC2 AKR7A3 CASP5
Column: aging-15-204802-s008.xlsx-Sheet1-Unnamed_6
Caption: activated dendritic cells, macrophages, mast cells, natural killer T cells, and regulatory T cells (**Supplementary Table 7**)

Genes (22): GPRC5C CD209 MMP25 CD84 ANXA5 MAGED1 BBS12 CRTC2 CCNB1 CEACAM3 AMT CTSZ CD3E NR4A3 FCN1 TNFRSF17 ATP5F1B GPR137B FCRLA GNAI1 LIPA FCGR2B
Column: aging-15-204802-s008.xlsx-Sheet1-Unnamed_7
Caption: activated dendritic cells, macrophages, mast cells, natural killer T cells, and regulatory T cells (**Supplementary Table 7**)

Genes (20): CD3G FCGR3A CXCL1 IL17C FTL GRIN1 ATP5MG LAMP3 ST3GAL6 NUCB2 BST1 CRTC3 ARL1 HDAC9 CCR7 CD33 ATP6V1B2 LRP1 HAL FGF2
Column: aging-15-204802-s008.xlsx-Sheet1-Unnamed_8
Caption: activated dendritic cells, macrophages, mast cells, natural killer T cells, and regulatory T cells (**Supplementary Table 7**)

Genes (22): GNG7 HLA-DQA1 HDGFL2 CYTH1 HLA-E CFL1 DEPDC5 DUSP2 FERMT3 HSPA6 CD151 ATP6V1A LRRC42 ATIC IL17F INKA2 NRP2 GPR18 CD69 CSF2 OFD1 CD36
Column: aging-15-204802-s008.xlsx-Sheet1-Unnamed_9
Caption: activated dendritic cells, macrophages, mast cells, natural killer T cells, and regulatory T cells (**Supplementary Table 7**)

Genes (22): PDE6C KLRC1 CD8A FFAR2 ITGA9 ESCO2 IL17RC BCL2L1 CD47 OGT ATP5F1A GPSM3 DAZAP2 HVCN1 PORCN CEBPA MARCO MICAL3 KRT86 DAXX OSBPL1A CDK5
Column: aging-15-204802-s008.xlsx-Sheet1-Unnamed_10
Caption: activated dendritic cells, macrophages, mast cells, natural killer T cells, and regulatory T cells (**Supplementary Table 7**)

Genes (22): PKD2L2 IL10RB PDIA4 RUBCN CTBS DGKH CETN3 ADA2 MAK MLST8 FUT4 CD48 IL17RE MMP12 RNASE3 PDE4B CAPZA1 ETS1 PSMC4 IL18BP SPIB C1QB
Column: aging-15-204802-s008.xlsx-Sheet1-Unnamed_11
Caption: activated dendritic cells, macrophages, mast cells, natural killer T cells, and regulatory T cells (**Supplementary Table 7**)

Genes (21): CD52 CSE1L KLRF1 UPP1 IL23A SERTAD2 EXO1 MNDA ICAM2 ELMOD3 DLL4 CLEC10A CXCR1 NCF1 SNURF PHLDA1 S100A4 GPR65 HLA-DOB IL4R LILRA5
Column: aging-15-204802-s008.xlsx-Sheet1-Unnamed_12
Caption: activated dendritic cells, macrophages, mast cells, natural killer T cells, and regulatory T cells (**Supplementary Table 7**)

Genes (20): IL21R MRC1 SPCS3 DPYD EXOC6 IL5RA CD53 ENTPD5 ITGAL LGALS1 HIVEP2 IL32 SIGLEC8 ILDR1 STEAP4 SIRPA GEMIN6 RDX CLEC4A PLA2G4A
Column: aging-15-204802-s008.xlsx-Sheet1-Unnamed_13
Caption: activated dendritic cells, macrophages, mast cells, natural killer T cells, and regulatory T cells (**Supplementary Table 7**)

Genes (22): RAB27B ITGAM MAPK7 PNOC CSF1R KIR2DS1 MS4A6A MGAM GNLY LAMP2 MARCKSL1 ERBB3 RRAGD TMED2 SLC6A4 CD59 IARS1 P2RY14 CCNA1 LONRF3 P2RY10 METTL21A
Column: aging-15-204802-s008.xlsx-Sheet1-Unnamed_14
Caption: activated dendritic cells, macrophages, mast cells, natural killer T cells, and regulatory T cells (**Supplementary Table 7**)

Genes (22): FCRL2 TACSTD2 CTSS PELO KLHL7 RBMS3 SP100 SH2D6 KIR2DS2 LILRB5 DACH1 PTGS2 BTNL8 PARVG GPT2 ITK MBP CD6 TOGARAM2 ENG F11R CEACAM8
Column: aging-15-204802-s008.xlsx-Sheet1-Unnamed_15
Caption: activated dendritic cells, macrophages, mast cells, natural killer T cells, and regulatory T cells (**Supplementary Table 7**)

Genes (21): MMP15 FCAR RNF125 KIR2DS5 PSAP GZMA SYNM TNIP2 DAPK2 CXCR2 CD68 KRT80 KLRG1 BACH2 TXNIP INPP5F NOS2 KIF11 CLIC2 PLEK EGR3
Column: aging-15-204802-s008.xlsx-Sheet1-Unnamed_16
Caption: activated dendritic cells, macrophages, mast cells, natural killer T cells, and regulatory T cells (**Supplementary Table 7**)

Genes (21): ADGRE3 PRSS23 PILRA IGF1 SRA1 TNFRSF10C CD7 LAMC1 COX7A2L TMPRSS3 ABCA1 RAB38 PNPLA6 GZMH CYRIA KNTC1 HSPA4 DPP4 STAP1 PTGER2 CR2
Column: aging-15-204802-s008.xlsx-Sheet1-Unnamed_17
Caption: activated dendritic cells, macrophages, mast cells, natural killer T cells, and regulatory T cells (**Supplementary Table 7**)

Genes (18): GATA3 LCORL FASLG TNFRSF6B HSPB6 TAGAP PLAU CD96 PTGES2 CREB3L4 PTGIR ABCB1 TMBIM6 ITGA2B LRRC32 GZMK NUF2 TCL1A
Column: aging-15-204802-s008.xlsx-Sheet1-Unnamed_18
Caption: activated dendritic cells, macrophages, mast cells, natural killer T cells, and regulatory T cells (**Supplementary Table 7**)

Genes (18): FCGR1A PRC1 ADAMTS12 IL2RB CSF1 CSF3R BIRC5 S100A8 MC5R GABARAP TREM1 ZCCHC2 PQBP1 AKNA CFHR3 ISM2 LMNB1 ST8SIA4
Column: aging-15-204802-s008.xlsx-Sheet1-Unnamed_19
Caption: activated dendritic cells, macrophages, mast cells, natural killer T cells, and regulatory T cells (**Supplementary Table 7**)

Genes (16): CHRM3 TREML1 FN1 SLC18A2 LCK ANK1 CDC25C GPX1 PSAT1 MICA ARHGAP25 S100A9 TEX264 CSNK2A2 ITIH2 STAB1
Column: aging-15-204802-s008.xlsx-Sheet1-Unnamed_20
Caption: activated dendritic cells, macrophages, mast cells, natural killer T cells, and regulatory T cells (**Supplementary Table 7**)

Genes (15): CCL21 CSTA RGS1 KDM4C KRT23 NCAM1 MPZL1 CDC7 MPL IKZF1 RHOA CLEC7A FSTL1 ANKRD22 AMPD2
Column: aging-15-204802-s008.xlsx-Sheet1-Unnamed_21
Caption: activated dendritic cells, macrophages, mast cells, natural killer T cells, and regulatory T cells (**Supplementary Table 7**)

Genes (14): KIR2DS4 PROK2 CLTB RTKN2 FUCA1 CSTB CENPF B3GALT2 COL23A1 NKG7 CD27 NCR2 SLC25A37 FABP1
Column: aging-15-204802-s008.xlsx-Sheet1-Unnamed_22
Caption: activated dendritic cells, macrophages, mast cells, natural killer T cells, and regulatory T cells (**Supplementary Table 7**)

Genes (14): C1orf162 CTPS1 SAMSN1 TNFSF14 CD38 KIRREL3 CXCR6 RALB PIK3IP1 GBP3 CAMTA1 FABP5 COL4A4 NRP1
Column: aging-15-204802-s008.xlsx-Sheet1-Unnamed_23
Caption: activated dendritic cells, macrophages, mast cells, natural killer T cells, and regulatory T cells (**Supplementary Table 7**)

Genes (13): GLS2 PDCD1LG2 COL5A3 SDCBP CLEC17A TREML4 RETNLB PTRH2 DHFR FADD CTSD SELL CCR9
Column: aging-15-204802-s008.xlsx-Sheet1-Unnamed_24
Caption: activated dendritic cells, macrophages, mast cells, natural killer T cells, and regulatory T cells (**Supplementary Table 7**)

Genes (13): NFATC2IP VNN2 RNF141 GRB2 TRAT1 PDCD6 DAB1 MFAP3L FST TIMM13 EVI5 CLEC9A CD40
Column: aging-15-204802-s008.xlsx-Sheet1-Unnamed_25
Caption: activated dendritic cells, macrophages, mast cells, natural killer T cells, and regulatory T cells (**Supplementary Table 7**)

Genes (11): PTGDR2 GATA2 DLEU7 MINPP1 SEC14L1 ZAP70 GSTA4 XPO6 PRDX1 LST1 MICB
Column: aging-15-204802-s008.xlsx-Sheet1-Unnamed_26
Caption: activated dendritic cells, macrophages, mast cells, natural killer T cells, and regulatory T cells (**Supplementary Table 7**)

Genes (10): RPS24 IFT80 MSRB1 GMPR KIR2DL1 CLEC4C DOC2B RAE1 BCL2 HELLS
Column: aging-15-204802-s008.xlsx-Sheet1-Unnamed_27
Caption: activated dendritic cells, macrophages, mast cells, natural killer T cells, and regulatory T cells (**Supplementary Table 7**)

Paper: PMC10333070 (part 1 of 2)
